Gene lists read by software from the paper's tables and supplementary files (Rummagene). Names were converted to human gene symbols, whatever the organism studied; row order is not kept.

Genes (18): CXCR4, BSG, NGFR, PTPRC, ALCAM, CD36, CD34, VCAM1, ITGA6, CD19, CD14, CD44, KIT, THY1, CD59, PODXL, ITGB1, MCAM
Column: v1.xml-TABLE_2-Ab

Paper: PMC4340690
